Paper: PMC3551694
Source: Rummagene, which extracts columns of genes from supplementary tables. Genes are given as human symbols even where the study used another organism, and not in the table's order.

Column: 2041-2223-4-3.nxml--Sample_ID
Caption: Using a standard organic extraction protocol, we purified genomic DNA from 2**1**  HIrisPlex genotyping results together with sample age and starting DNA amount for the 26 samples testedS1S2S3S4S5S6S7S8S9S10S11S12S13S14S15S16S17S18S19S20S21S22S23S24S25S26
Genes (14): PSMD1, RPS13, RPS15, RPS16, RPS17, RPS18, RPS19, RPS20, RPS21, RPS23, RPS24, RPS25, RPS26, RPS5
